Paper: PMC9882185 (part 2 of 3)
Gene lists read by software from the paper's tables and supplementary files (Rummagene). Names were converted to human gene symbols, whatever the organism studied; row order is not kept.

Column: media-4.xlsx-Neuron_KD-ID
Caption: analysis between untreated wild-type and untreated RBM12-depleted neurons. We identified 2,645 differentially expressed genes (**Table 3**)  Table 3. Differential expression of wild-type and RBM12 knockdown neurons and Gene Ontology analysis
Genes (2418): VPS13B, PCDHGB4, SPOCK2, WDR72, MARCKS, PTGFRN, CUTA, DPP10, FAT1, FNDC10, PRR14L, GALNT9, H3C6, ATRN, UBXN2B, HMGCR, TRHDE, DKK2, PTPRN2, HNRNPH3, LSMEM2, MVD, MSN, MED24, ENDOD1, SMARCB1, ERP29, GLCCI1, RASGRP2, PDIA2, FGF14, LHX6, DYNC2H1, GALNT1, LDLR, TLN2, UFM1, WIZ, BACE1, USP6NL, SKA2, ABCA1, UBALD2, FAM163B, PYGB, KCTD12, DNAJB14, LNPEP, COG6, RAD21, TMEM97, ATAD2B, C14orf93, MEGF8, MCHR1, TSPEAR, ZNF516, GMPR2, FOSB, ZNF48, PITPNM1, NFASC, NCAM2, TIMP1, POU3F1, SH3BP4, LGR4, LRP10, PHF21B, SPRED1, RNF170, EXT1, GNG3, SSH2, GTF3A, RASGRF1, NRGN, SIAE, IRAK1, RABL6, PAFAH1B3, HSD11B1L, POLR1A, GNAS, GFY, ARHGAP25, NT5DC2, SESN3, KDM2A, KMT2D, PEX26, RTKN, SMC1A, EXOC2, SPATA20, LZTS3, GAPDH, SHC1, MIA3, KITLG, TTYH1, NNT, NHSL1, SET, ARPP19, PSME3IP1, USP9Y, PHKB, ZNF605, UAP1L1, CRK, PFKP, IRX1, EPHB1, RPS6KA6, LGI1, UBE2A, SLC33A2, FUS, VEZT, PTGER3, CDS2, CHML, EPHA10, ZMAT2, ATF6B, DNAJB6, SUPT5H, EDIL3, GRB10, HCK, PCDHAC2, PRRT2, NADK, TSPAN9, MUC1, HYOU1, COQ10A, POU4F1, CDHR3, VOPP1, PIK3R3, JARID2, CASZ1, SIX3, PTPN5, MYO1B, NSDHL, CBX1, IRX3, SYT3, SMIM14, MYL5, MACROH2A2, RSRC1, ARID1B, HDGFL3, HSP90B1, DDAH1, ARFGEF2, PBX1, RND3, DNALI1, GLYR1, CYGB, FDPS, DLGAP1, SHC4, SLC39A7, SCN3B, GRK6, NAALAD2, RAPGEF4, FTO, FBL, FAM89B, CALD1, CTNNBIP1, SLC37A1, BCL7C, GRM3, GDPD1, MTHFR, TMEFF2, FSIP2, CHD8, ATP2B2, KLK10, BRICD5, PANK2, PCDH11Y, ACSS2, FAM110B, PCDHGB1, CNGA3, METTL26, HEMK1, UBE2J1, FAIM2, PCDHB14, FTSJ3, RELN, KCNH7, RUSC1, PIAS1, RASAL2, NT5C2, PKD1L3, CHRNB4, PLXNA4, IRX5, RTL8C, CEP350, GPR150, ST8SIA1, PCDHB2, TRIP12, UNC5A, RTP1, IDH3A, XKR4, TMEM223, BIRC6, BTNL9, SPSB3, ADGRB1, ADRA1B, ROGDI, GLRA2, PCDHB15, PRXL2A, SLC16A7, FSCN1, C6orf47, SACS, MAP2, ZDHHC21, KCNIP4, ETFB, ATL2, PLCB1, TVP23A, RSPH14, EPHA5, ADCY2, PLXND1, FHIP1B, PLIN2, DTX1, RAPGEF2, POLE3, KPNA5, LRRC37A3, UBE2D2, EBF2, CELF4, SPRED3, NDUFA5, NYAP1, RECQL4, SYBU, DCTN2, YBX1, TMEM254, MDN1, ECEL1, KIF1A, PHKA1, LRFN4, KHDRBS2, NXPH1, PSPC1, COL25A1, HUWE1, ZNF618, CCL25, STRN4, TSPAN5, MAP7D1, SLC26A1, COLGALT2, ETV1, SV2B, ATAT1, SNX7, NEFM, LYSMD1, ATP2B3, RAB1B, RAB18, SPTAN1, PRRG3, ATP2C2, PSKH1, XIAP, CACNA1G, STX17, BTN3A1, UGCG, DYNC1I2, PTAR1, ACP2, DAPK1, CHURC1, EEF1AKMT1, BCL2L11, TPR, VPS13A, C17orf113, OR2L2, GTF2E1, EBF4, CNOT1, HNRNPH1, PCDHB5, KIT, XPO6, MSMO1, MCM3AP, KHDRBS3, PKIA, GSG1L, EEF1A2, ZDHHC17, KALRN, SALL1, KLHL7, CDH9, D2HGDH, UNC80, VIM, STUB1, NOTUM, CSDE1, VAT1L, RPS9, FERMT2, OLFM1, NXPH4, LRPAP1, HTRA1, SEMA5A, KCNA2, STAT6, GFPT1, RPL29, TP53I11, FUCA2, EID1, POLR2A, GPR75, PRKDC, MAPK12, ADSS1, TSPAN18, FAM181B, GABRA2, RNF220, ENAH, TAFA5, EEIG2, TRAF1, CYRIA, CASKIN1, VWC2, NCK2, UBL3, PCBP4, SEPTIN9, PPOX, CAND2, RSPO3, LRRC14, SPMIP5, MYO5A, MYH9, ZMYND11, YWHAB, WDFY3, TUSC1, PCDHA11, CPE, KDM4B, DDR1, RRP12, OPN3, SENP5, PLEKHG3, ZKSCAN3, RPRM, TTBK2, RBM4B, MKNK1, IGIP, ENTREP3, CDV3, HDAC9, PPP1R17, NAPEPLD, CRYBB1, CLU, ELMOD2, RNF146, UBR4, MRI1, IFRD1, GNB4, CNP, PPP1R16A, DGCR2, RPS2, IGSF22, ATP1A3, UBC, SV2C, NXN, SUPT20H, GDPD5, ZNF790, DRD2, H2AC6, SUPT16H, CDC42BPA, PCDH17, CRABP2, XPR1, TBKBP1, FAM241A, LTBP2, LYPLA2, GNAI1, DDX24, GLRA3, RETREG3, MED8, ABHD11, NAV1, TXNL1, SHISA7, APBA2, CELF1, CBFA2T3, ATP6V1A, TRIM52, TAF9, DDX41, DCTN1, NPY1R, CCDC167, BLTP1, SOX11, APC2, DPYSL3, KCNJ3, SLC25A41, PCDHGA7, COL11A2, DYNC1H1, LGI3, NCOA6, SLC2A13, HSP90AA1, TAC1, PLEKHA7, SCARF2, CDH2, CRIM1, STT3B, HSP90AB1, CRTAP, SHISA5, EFNB2, MAGEF1, SDC2, RASSF8, COXFA4, ETV4, LSAMP, GPRC6A, UTS2, CPLANE1, RGMB, PUF60, PLPP1, ZNF362, MAP3K15, NACA, SLC24A3, PRKCA, ATP12A, WASF3, C1orf50, RHPN2, ANO6, MMRN2, DCHS1, MAGEA4, KAT6B, ADAMTSL2, TSPYL5, COL6A1, SLC38A2, TRIM2, GPR26, KMT2E, THBS2, GABRB2, MIIP, PARM1, MAP1B, SHFL, C12orf56, RGS3, CNTNAP5, LRRC24, ATP10D, B3GNT5, ACTR1A, ATXN1, ANKRD46, WDR82, TSPAN17, TRPM3, ANKRD12, HNRNPA0, OAT, PNMA8B, LRFN5, ZNF584, SYP, COX4I1, KAT5, MEX3D, EVA1C, SS18L1, TENM4, IGSF9B, LRATD2, ASAP3, GRIN2B, SEMA3B, TAP2, HDAC2, ALDH7A1, ZFP14, LRRN1, ASIC2, NAA38, ACE, CLCN6, RAB6B, RPL36, TANGO6, LANCL3, OXCT1, SSU72, CLDN6, GPR37, ZNF547, XRCC5, B3GNT7, STARD4, ZSCAN30, HIPK3, TTC13, HCN3, KIRREL3, GRIN1, JUNB, DBN1, ATP1B1, SH3GL2, DOK5, ZFP90, IAH1, NME3, RPP25, SETBP1, ECD, TLE3, AIG1, RPL14, GHITM, SBK1, AFF3, FGF13, WDR47, ELFN2, UBE3A, ABTB3, CBX2, PGM1, CACNB3, RAB30, SLC8A2, EIF4G2, CHCHD10, PQBP1, ELAVL4, BEST3, SDSL, RTN4RL1, RAP1GDS1, SOCS2, SLC25A13, RPL13, C1QTNF6, PRKD1, ADAMTSL4, GYPC, CYP1B1, TSR1, PEG10, PRPH, CAPRIN1, CLEC11A, LAP3, SLC35G2, KCNJ12, GPLD1, ZNF496, PLXNA1, TPM2, BAG6, COQ8A, MTFR1, NUP93, PHYKPL, UQCC2, ZMIZ2, R3HCC1L, ARRB2, CACNB2, SOX15, FBXO38, CNGB1, NENF, ROR2, IL11RA, CS, METTL9, GNB2, CADM1, NPTN, LDLRAD3, CXXC4, VEGFA, RHOBTB1, PGD, CTNNA2, PIP4P1, PKIB, NONO, FAT3, SORCS3, PSMD4, SHD, BLCAP, POU4F2, RBM20, RXYLT1, SGCZ, SCG5, ALDH5A1, SYT11, CDKN1A, RPL7A, TOP3B, EXOC4, MRPL3, RSRC2, FNBP1L, CANX, DCLK1, SEMA3A, RNF44, TDRKH, PHC3, SLC16A14, ATP8A1, GCAT, PAQR6, DIDO1, TRRAP, IGF2BP2, RPH3A, ZNF776, GSTZ1, FDFT1, NKAIN1, FOXD4L1, RRN3, POLR2L, COX7B, IDNK, TM7SF2, HPX, COP1, ARMCX5, FGD5, CRAT, PTMS, WNT3, ACLY, PRDM11, TYRO3, AGAP3, TOX2, ARFGEF3, COTL1, CELSR3, PDE1C, BHLHE40, FOXK2, SPG11, AKAP6, HIRIP3, ZNF585B, CTBP2, SGPP1, ACO2, SMC3, ADGRL1, PDE4DIP, C11orf87, ZNF138, NRG2, SUMO2, SLC5A3, KLHL29, TTLL5, RABGAP1L, OTUB2, TRIQK, DOK6, RPS4X, SREBF2, RAB5B, LGALS3BP, CUL7, CST3, NDST3, PEPD, AKNA, NRG1, KCNIP2, NSD1, PGRMC1, RPS25, EBP, TP53I3, SORBS1, CCDC50, SPA17, XRCC1, NRG3, VANGL2, SLC45A1, HNRNPDL, ADGRB3, MFSD6, CADM2, PSMD5, ARHGEF2, YLPM1, FOXC1, CACNA1E, ALCAM, GHDC, CAPN15, CD47, PAPPA, BEND5, NETO2, SQSTM1, KIAA1671, TMEM255A, LMAN1, SLC43A2, TSPAN14, OAZ2, MYOZ1, TMEM260, TPGS2, CISD1, HS3ST4, SULF1, ALK, PTP4A3, SEMA3C, EIF2B3, UCP2, SPRY2, CPT1A, RAMP2, CCAR2, RTN2, DMXL1, STRIP1, RBM39, RPS23, VSNL1, PTPRU, HELZ, SH3KBP1, CYTH3, C12orf75, BTG1, ANO3, CD36, TM9SF4, PKP4, NTM, MAN2B2, KCND3, MAGEA6, ITGA2B, RRAGD, PLCB4, RGS10, RUNX1T1, KCNH6, ITGAV, ISYNA1, DRAXIN, PRMT1, SEMA3E, ZBED1, GPR85, MEI4, LRRTM4, IQCN, ATP9A, NFE2L1, LRATD1, R3HDM2, TENM1, SEC61A1, VPS13D, COL1A1, OSBPL9, NEFL, WNT7A, DVL2, MAP1LC3B, SPOPL, DENND5B, TMEM38A, TNPO2, PCBP2, RCOR2, CPEB2, NES, RGS12, FCGRT, GRM5, CDIP1, RASGRP1, LIN28A, MAPK11, TMOD2, HDLBP, PRKCB, NREP, POU6F2, RAC3, KCNK12, GPC6, DSEL, TRIM47, MORC2, CDH4, POMGNT1, TNKS2, JADE3, DCC, TTL, SLC25A34, CLIC1, RHOC, FYN, PCDHB12, DOCK9, SRSF3, RNF182, EVX2, CDH3, TRIM58, ADCY3, PLEKHB1, MAP3K21, NEO1, PIAS4, PAXIP1, SLC25A11, TTLL3, RGS2, PLCL1, USF3, RPL23, LGI2, POMT1, PIGK, SCAMP5, TAGLN3, CPT1C, UNC5D, POU2F2, HSPA8, NPAS3, ALDH2, ADGRL3, ETFA, LTN1, ZNHIT3, ZNF580, VWA5A, TUBB4A, MMP1, PFN4, CAMKV, HUNK, STMN2, KLF6, SF1, PLCXD3, ATP2A2, HSPB1, SIAH1, FLNA, DPYSL4, ATP1B2, BCAN, ID4, LRPPRC, FRY, PLCB3, SULT4A1, FRMD4A, EEF1A1, LAPTM4A, ZFTA, ZYG11B, SLC8A1, TMEM117, ROBO1, BMPR2, NLGN4X, ADAMTS2, UBTD2, GTF2IRD1, CLIC4, CAMKK2, ZNF391, TMOD1, ADCYAP1R1, EML4, CHD2, TNNT1, H2BC5, DENND1A, ARMC12, GLUL, SLC38A5, ARHGAP4, SETD3, RNF5, PPP1R1A, KHK, FTH1, NETO1, ZNF439, TIAL1, TLX1, CPXM1, PSD3, LRRC55, SLC38A1, MPRIP, ZC3HAV1, CNN3, ARL4C, STXBP1, NCDN, MGLL, ABCG1, KLHDC1, SLC6A11, CISD2, CNR1, JUP, QKI, SIPA1, CACHD1, CELF2, PCDH15, C19orf81, MAP6, SHANK2, RAF1, LMBRD2, MMD, MGAT4A, ZNF385D, DRGX, MPDU1, STX2, SULF2, TRPV2, DIS3L, LRRC17, CSRP1, SYT7, KCNK10, TRAP1, SHISAL1, CALY, RPS6KA2, ARHGAP17, MATK, GDI2, PLA2G4C, MCM7, NTN1, VTI1B, FAXC, MFN2, ASTN2, ANKRD50, SANBR, ENO3, SHQ1, ATG2A, PLS3, CEP85, CADPS, GOLGB1, SOS1, LRRC4C, SPRED2, HDGF, DST, TMEM237, PALD1, DACT1, RCAN2, TP53BP2, GPR22, BAIAP3, ENDOV, H3-3A, MSI1, DENND1C, TIMP2, AP5B1, CCDC125, TCEAL5, HS6ST3, FNDC3A, SYT6, ESYT2, SCD5, SYMPK, PTPRN, PTPRR, RTL10, DENND6B, NIPSNAP1, DCHS2, C11orf96, HS6ST1, COL13A1, KMT2A, CYB5R2, TOB2, CACNA1A, LNP1, SSBP3, LRRC61, COX6B1, CRACR2B, FRMD3, ARHGAP45, MDGA2, ZNF425, RGS11, TRIB2, DICER1, COL9A2, PCSK1, NTRK2, BCLAF1, DENND5A, PPFIBP2, NLRC3, SIAH3, ZNF134, NAT16, MTPN, ACACA, PID1, TENM3, BRD4, GNGT1, BORCS6, PCNX4, RAB3GAP1, RBMX, ANGPT1, SYT4, ADAMTS5, CYP4V2, NAB1, CBLN1, RHOF, EHD1, SEPTIN3, ZCCHC18, NTS, ZNF704, LIN7A, SLC17A7, DCTN5, NEDD4L, ACTL6B, KIAA1328, FAM50A, ARL3, PCDHGC4, SNAP91, DNASE1L1, HECTD1, SYCE1, RSF1, AK3, NHS, C8orf34, PDE1B, ANXA2, NAP1L5, ARPC4, THSD7B, KCNJ6, HNRNPR, IMMP2L, ZNF331, AP2M1, PTPN13, PRKD2, HSD17B7, KCNS3, NR4A1, ABCA5, RRBP1, TOMM20, PHACTR2, COG2, TMEM233, AGO2, TENM2, CEP41, RALGPS1, SASS6, TRAK1, MN1, BOD1L1, PDXK, LRP8, PTGES2, H2AZ1, NUDT16, MPST, CYLD, SPTBN1, PCDHB6, SLC1A6, UROD, CNTN1, PBX3, TPBGL, CEACAM19, KCNN1, TESMIN, FGD3, GRK5, EIF4G3, INPPL1, CPAMD8, ITGA10, HCN2, RAD9A, PRDM6, ARID3C, FRAS1, SMIM19, PTPRG, CNIH2, COX8A, WLS, MACF1, XRN2, SLIT3, LRP1B, NUBPL, CMTM4, EFNA5, SF3B6, MASP2, NIPAL2, PCBD1, ITPRIPL2, POU4F3, SCUBE1, THRA, CSMD3, MXD4, DHCR7, RPS20, AEBP1, ST6GAL1, FITM2, PHYH, RNF168, ABLIM2, PCDH8, ZNF250, RPS21, ATP5F1C, VASH2, TNPO1, HTR7, NPM2, CHRM2, ZRANB1, SH2D5, SULT1C4, CDK12, CCDC106, ENKD1, GSE1, SPTSSA, CYP2E1, GAREM1, LSM4, THY1, MAMDC4, ID1, PALM, DIP2B, NPPB, DLK1, CHRNA6, TCF25, TXLNA, MYORG, RMI1, RNF212, DZIP3, OGA, LHFPL6, CLSTN3, KCNJ9, PAPPA2, PRRC2C, PFKFB3, MCRS1, LCOR, CALB1, GNAL, CLTC, ARID3B, CUX2, SLC29A1, NRSN1, GPR50, MYL6, ACD, PNPLA3, TUBGCP6, NHP2, MELTF, CCDC85C, RNF175, RGMA, CPNE7, SERF2, EP400, NOP53, PI4KA, HTT, GNG4, SLC66A2, CCDC88A, CRHR2, VRK2, NHLH2, SRSF10, SETD6, MMP16, CD74, RGS16, ARHGEF9, TAOK1, CEBPG, SF3A2, ABI2, USP11, TCIRG1, PSD, MSANTD2, PCDHA3, MAEA, GPC2, CA10, SCN3A, MYC, NELL1, STAMBP, VGF, COL11A1, KDM5B, CCDC88C, GOLGA4, HERC1, KIF26A, SGPP2, ASIC3, FZD1, LHX4, MARCKSL1, SERINC1, TTLL12, IKBKE, COL6A2, OLFM2, USP54, CREBZF, RERE, SOX1, CACNG8, ATAD5, ZDHHC15, CRIP2, TNC, EIF3C, UPP1, COPA, CHTOP, S100PBP, BNIP3L, MARVELD1, STMN4, USP3, CNTNAP2, PCSK5, SAMD11, ZNF627, ADRB2, RASGRF2, PCDH1, UBXN1, CDH6, ACRV1, ZNF793, LMTK2, TIPE1, OSGIN2, LIMCH1, LRIF1, RPL10, TRMT1L, RUNDC3B, GALNT3, EHBP1L1, SPIN1, UBE2D3, SCN9A, PAIP2B, TUBB4B, FABP7, SHKBP1, SEMA4A, CRHBP, DBNL, KASH5, EMC1, CLCN5, MARCHF10, ATM, COBL, SIRT1, SF3B1, MGAT4C, SV2A, SCRT2, BBLN, AP2A2, R3HDM4, SLC12A1, FKBP9, HDAC4, RAB34, COL20A1, ABCA3, GNG7, SKIL, TRIM28, SYNJ1, RWDD1, FAM76B, MACROD2, EEF2, PRPF8, MORN4, PPP1R10, RAPGEF5, MTCL2, DUSP22, MLLT11, TXNRD1, TMEM35A, PCDHA5, ASH1L, UGT8, PHC2, MFAP4, EPB41, EXO5, TNR, CARTPT, UVRAG, MAP9, LINGO2, NFU1, CDYL2, TAB1, KLHL17, H1-0, CCSER2, CHGB, TNRC6A, NOMO1, KCTD13, ARHGAP22, UBE2I, NUCKS1, PPM1H, YIPF3, REC8, TTLL7, LUZP2, IFT57, BEX5, SAMD8, AKAP9, MLLT1, RIMS1, DPYSL5, H2BC21, LPCAT2, KCNC3, ZNF667, LHX9, CYP27C1, HMGCLL1, COL7A1, MCF2, MRPS6, KATNAL2, RTL5, TRIO, GPR151, TMPO, PCDHB13, KLLN, RPS16, TLCD3B, GABBR1, RIF1, MARCHF1, SERPINB6, CD24, PPARGC1A, PITX2, NELL2, BLTP3B, TMCC2, FLNC, ATXN7L2, RNF122, EIF5A2, TMSB15A, PDZD4, SEC16A, CPNE4, HMGB3, TMEM229B, CELF3, DPP7, PCYT2, ZNRF1, FOXN3, HEYL, RCBTB2, SMAP1, CD8A, DSCAM, DCAF7, DNAJC22, CHGA, CBFB, EFEMP2, RABL3, CHRNA2, PTPRD, FCHO1, ANK3, CITED2, ZBTB37, DMXL2, SNCG, PLEKHH2, CCNL2, TFR2, ZNRD2, LIFR, KLF10, SKOR2, PTPRE, RAB11FIP3, CYP46A1, PRRT1, TLE1, C1QL1, DNASE1, NCAN, FBXL4, MGAT5B, SNAP25, TUBA1A, AKT3, KLF7, ZEB1, BRINP3, NRXN3, PVALEF, PDLIM4, ISLR2, CSPP1, ATF3, TCF7L2, NMNAT2, ATAD1, ZNF354C, PLEKHN1, DDN, COCH, CHRNA5, GYS1, GDAP1, PDGFA, FADS2, RAB33A, IGSF1, CPNE2, TACC1, SERPINB1, ERG28, P4HTM, NRBP2, MAP4K2, ALDOC, NTRK3, MRPS21, ADCYAP1, GRID2, UBE2E2, EPS8, ASRGL1, C22orf42, ADAM8, SLC5A12, CCNA1, LRP1, PCDH10, SOX12, CDH10, MPZL3, TNKS, TP53BP1, MRPS33, ABCA7, ARHGEF1, ACTN4, CCND1, ZNF664, TMEM175, UBE3B, TCEAL2, TNNI1, ERN2, LPIN3, SCD, GPAA1, STC1, LATS2, ADGRL2, NOVA1, FGF12, DGKE, ZC3HAV1L, URB1, S100A6, FOXD4, SLC7A4, SMAD9, TGFBR1, ALPK3, BRD3, RNF187, CLDN15, VAT1, MAP1A, VPS53, RAB27B, KCNA4, NOXA1, SSBP2, PIAS2, FAM120AOS, LTBP3, WAS, RIT1, EPHA6, LSS, ATF4, PCDH19, CES4A, RPSA, CDH1, PSAP, AGBL4, SYNM, GLMP, UNC5C, S100A13, C9orf40, GSTP1, PSMD13, ERAP1, MUC12, TAGLN, SHISAL2A, IGDCC4, BEX3, NAPB, SLC13A3, GPRASP1, EDNRB, SMC2, DMTF1, SHB, ADCY8, MICAL1, PPP1R3F, BCS1L, DHRS4, NFIL3, LDHA, PLCL2, ARHGAP27, REEP1, RARS2, JPH3, KLHL35, FHL1, SEMA4D, GBX2, RALGDS, TLE2, SHISA6, ZBTB4, YARS1, PRKAA2, DHRS4L2, ARMC6, SHANK1, LONRF2, PPP1R18, MFHAS1, PHPT1, TMX3, SPAG5, WNT8A, SHROOM2, IGSF9, NEK8, SYNGAP1, ESRRG, GPD2, TAPBP, HTR5A, PCDH11X, UPP2, CTSZ, SMARCA4, MCF2L, DNAH10, SLC5A7, PTPRH, COPS7A, SLC20A2, ATXN7L3, PDS5B, HBQ1, LNPK, ITM2C, UBE2E3, CRMP1, AKAP12, EPB41L4A, SYNPO, NR4A3, FBN1, FAM110D, A2M, C15orf61, CDH8, LRRC4B, RFX3, DAB2IP, TRIM67, HYI, B3GAT1, SLC6A1, ELOVL6, ZNF560, ERC2, RPS27, WBP1L, LMX1B, ANKRD11, GNG13, CTIF, PCLO, STYXL1, PNMA2, CPEB4, NFX1, PIEZO2, MYG1, SKAP2, USP24, UNC79, PELI1, ARAP3, BOK, PLPPR1, TRIM36, EPHB6, CEP126, SCAPER, B3GAT2, DGAT2, BRD1, TRAF4, P2RY1, SDK2, TTLL1, GNG2, HPCAL1, CBL, SCG2, GABRD, GALK1, GPRC5B, SYNGR3, TRPM8, CCDC47, HIPK2, FOS, SMG1, TFAP2A, PPP2R2C, ENSA, LONP2, CUEDC1, PLPP2, TMTC1, VPS41, WIPI1, PCBP3, FASN, DAGLA, B4GALNT1, EPB41L3, THUMPD3, PAX6, TBX1, LANCL1, RNASEL, GBA1, PLXDC2, RACK1, CPNE1, GREB1L, WNK1, GPR176, BZW2, TP53INP2, ZNF232, TANC2, IGLON5, PIK3R1, ATP2B1, KIFC2, LAMB1, DNAJB1, ANKEF1, FAM149A, ING4, SCN2B, SOX4, RGS4, GAL3ST4, MND1, RAB21, PLPPR3, P2RX3, RAI14, APC, TUBB, EPHA3, CEND1, SOBP, YWHAQ, ANGPT4, MPZ, LPIN1, HLCS, ADGRG1, SHC3, LYSMD2, TAB2, NALCN, NSMF, CCNI, PCDH9, BCL11A, CD163L1, QTRT1, CSNK1G2, TMC8, ASIC1, DTNA, CYB5R3, DUSP10, GALNT15, PTBP2, NEGR1, IST1, OPRM1, C12orf57, SND1, ARID1A, JPT1, SLC35E2B, APH1B, RPL4, RYR2, TBX3, AZU1, PCK2, B3GALT5, BCR, LGALS3, RHOBTB3, RPL24, LHX5, FABP6, MDGA1, DDHD1, FBRSL1, C14orf132, MYOM1, DUSP16, UBE2QL1, GPR88, TNXB, HAPSTR1, IFT22, BRD3OS, SQLE, ADD2, H2BC6, PPP1R35, ACSL6, PAQR3, NUDT3, PITPNM3, ZDHHC2, UBE2L6, ENO1, ARSD, RINL, C5AR1, IDH1, SIRPA, DCAF8, PDP1, IGF2R, SMIM10L2A, CALCOCO2, OPCML, OBSCN, RYR1, CIT, SLC25A1, UTRN, MARCHF11, KRABD5, RBM12, NISCH, SHANK3, LDAH, SRRM2, EFR3B, ATP13A2, CCDC92B, EIF3L, NEURL4, PSMA7, ADCY1, KCNK9, MPPED2, RADX, SLC4A10, SPOCK1, GPI, CSRNP3, WSCD1, CDK16, TYW5, HCN1, ZC2HC1A, RPL37, DNAJC10, CCDC127, CNTN3, NANOS1, EXTL1, FBXO41, PRKCD, LAMA5, SNX19, S1PR3, RIN2, DLL3, HECTD4, SLC17A6, ZFAND3, TMEM198, COMMD7, NOVA2, OLIG1, BMP2, STAU1, CPLX2, HARS2, AIF1L, OGFRL1, MMP17, BRSK2, EFS, AOC3, PRCC, GFRA2, DUOX2, GTPBP10, FKBP15, PGAM2, HMGCS1, MAPRE1, BCOR, HS3ST1, SNORC, HSBP1, KCNH3, G3BP1, NWD2, MVK, PTCHD1, FAM241B, PARP3, NCOR1, VAV2, PGK1, HOXB3, GRIN3A, TSC22D1, LDB2, PTPRT, HNRNPUL2, EPHA8, NRXN2, BBX, GRIK3, TBCA, ASS1, GABRB1, CTBP1, ELAPOR2, MYO15B, SYNPR, NF1, TACR3, GALNT17, IMP3, UNC13C, ZNF775, KLF3, SLC1A3, TMEM18, SH3GL3, RPL18, KCNJ5, BEND4, DHCR24, SUN2, SPRN, SETD7, NLGN1, CAMK1, MAP3K13, FOXO3, FUNDC2, SVEP1, RBFOX2, PISD, FBXL19, KCNQ5, GPR83, MFAP1, KIF13A, DDAH2, SLC24A2, ATPAF2, TMSB10, IGFBPL1, SELENOI, CENPE, GRIA2, DOCK1, EIF2AK4, CDH24, DGKB, PTPRM, LTB4R, MAB21L2, CYP2U1, HES6, LDLRAD4, CADM3, TMEM179, MAST2, MYCBP2, PANK1, CALM1, CLTB, ZNF471, EPDR1, MEST, TAX1BP1, GRM7, CCKBR, SAMD3, STEAP3, ITFG1, MYH15, ACSL4, RNF144A, VPS51, BAZ2B, MAGI1, CD151, FAM13B, ENC1, PRR29, DNAJA1, WDR11, PRSS12, EVL, KHDRBS1, TJP3, PAG1, PLCXD2, RSL1D1, PNCK, DYNC1I1, LIX1, MDH1, MSANTD4, DOC2B, MORF4L2, OLFML2A, KIF26B, ZNF568, PALM2AKAP2, FARP1, SLIT1, GSK3B, SEMA6D, TUBB2B, SINHCAF, ITSN1, RNF130, INSIG2, A4GALT, NCOA1, OSBPL10, ONECUT2, TSTD1, PCDHA13, SNTB2, STAC, GIT1, VPS13C, TXNIP, SLC7A14, SYTL2, KIAA1614, ANK2, DLGAP4, GTPBP3, AMOTL1, FAM8A1, SLC1A5, PTH2, C1orf216, LASP1NB, PROX2, ITGA3, ATP1A1, PRKCH, PCDHA12, MARK4, ABTB1, SAMD4A, AFF2, GNA14, ABL2, ADARB2, SRR, ERFL, CXXC5, MTA2, KLHL1, PLCE1, INSIG1, SPR, SH3BP5, JAG2, WDR1, TSPAN12, UNC13A, SNN, LAYN, UEVLD, DUT, SST, PDGFB, MAZ, GRINA, PCDH7, PGP, FBXW11, DUSP6, ATP11A, PRPF6, TBC1D10C, RANBP2, ACOT13, SERPINI1, SFXN3, AARS1, MAGEL2, BSN, VSTM2L, CFDP1, CCND2, CTTNBP2, PERP, ANKRD52, ZNF84, POFUT4, ADISSP, HAPLN2, MESD, PLEKHO1, RTN3, EP300, PLEKHG4B, ZNF623, GJD3, PIGZ, CCDC152, PTN, TRIM3, TJAP1, HSPA12A, ZBED4, PNMA3, TRAK2, NATD1, EIF2AK2, PSD2, GMIP, TRIM69, C8orf82, FAM162B, MCAM, CASD1, GAREM2, MAST1, DNAH2, GPRIN2, MYH10, NHERF1, MDK, IDI1, ZNG1F, CLVS2, HAS3, KCNH2, KCND1, TMEM132A, TWF1, NRDC, HLA-A, CHST2, GPRIN1, GNAI3, NSF, NDUFB9, AP1G2, ZC3H7A, GALNT13, EFNB3, EPB41L5, CTSB, EBF1, TUBB2A, MRPL28, ELAVL2, CEP85L, ARC, MYT1L, TBL1XR1, PARG, KIAA1549, GRN, LZTS1, TBC1D5, PRKACB, ANKRD13B, FKBP10, SATB1, KLHL42, NHSL2, ATP8A2, ISL1, STS, GABRB3, CDHR1, VILL, PCDHGB7, USP9X, GNS, EIF4EBP2, RAB3B, INSR, SHISA4, SEPTIN6, BDNF, SH3PXD2B, SNCA, DUSP26, PRDX4, SNRPA, LHPP, CABYR, PIEZO1, RALGAPB, KY, LPP, CYCS, CALHM5, AFAP1, ZCCHC14, TSTD3P, GPR162, ASTN1, TRPC5, GRIN2A, PLA2G12A, FSTL1, JUN, ANKRD18B, TMTC2, RPRD1A, SC5D, PTPN3, ZNF300, NGFR, MED12, STX3, ARPP21, BEX1, RPL5, B3GALNT1, DIRAS1, MTSS1, ANAPC15, ARHGEF12, AZIN1, SALL3, B3GALT2, SRSF2, FAM228B, SLIT2, MECP2, DPYSL2, ACAT2, GLDC, ANKZF1, OTOF, UFSP1, GLS, SPARCL1, SMIM32, GPR107, NSG2, MACO1, LINC02798, MRPS34, KIF21A, SYT2, SEZ6L2, ACTG1, FAM117B, IFI27L2, CDK5R2, PHYHIP, SLC25A6, GUCY1A2, TUBA1B, BARHL2, ST8SIA3, MAP4K5, KCTD8, SPHKAP, LPCAT4, LIPA, GALR1, KLHL14, PDZD2, MTOR, MBLAC2, ABCA9, PDE2A, LMO1, NAB2, HHAT, CNST, XK, SGIP1, ERI3, SLC18A3, GRAMD1B, LHFPL3, NHERF2, DNM3, DNER, LY6G5C, C1QL4, SYT1, ANKRD33, SUB1, MED13L, TDG, PCMTD2, CHM, CHMP2A, HNRNPAB, RPS6, TMEM178B, GRB2, PRKACA, LETMD1, NNAT, DDX5, UNC13D, CIRBP, CD248, MINDY2, CHRNA4, CATSPERG, GUK1, CELSR2, OGG1, BLACAT1, DAP, LEMD1, BRINP1, TMEM47, SHF, MTHFSD, PDZRN4
